Paper: PMC10115892
Gene lists read by software from the paper's tables and supplementary files (Rummagene). Names were converted to human gene symbols, whatever the organism studied; row order is not kept.

Column: 41467_2023_Article_37729.nxml--Phenotype
Caption: using the coloc Sum of Single Effects (SuSiE) regression framework (1/4 IEAA genes colocalized, **2**)  MR of the druggable genome identifies genes associated with aging phenotypesWald ratioHDGFWeighted medianLTBRCASP8VDRWNT3PTPN22CDC25ACTSK
Genes (17): TPMT, PURB, FGD6, CNOT12, FLOT1, NHLRC1, TOMM40, FES, ZNF248, TMEM121B, CDKN2B, KDM1B, KPNA4, RPN1, PHETA1, TMX2, AKIRIN1

Column: 41467_2023_Article_37729.nxml--Gene
Genes (5): SESN1, ZNF37A, DBNDD1, CD46, CYP2J2

Column: 41467_2023_Article_37729.nxml--MR_method
Genes (8): LTBR, HDGF, CASP8, CTSK, PTPN22, WNT3, CDC25A, VDR

Column: 41467_2023_37729_MOESM4_ESM.xlsx-Supplementary_Data_6-Unnamed_2
Caption: We used FUSION20, cross-tissue expression quantitative trait locus (eQTL) weights2**1**  Supplementary Data 1-47
Genes (44): FLOT1, ZNF248, PSMD3, BLNK, KDM1B, BCL7B, FES, KPNA4, VEGFA, CSF3, DBNDD1, COX15, CKM, NTN5, AKIRIN1, NFKB1, TOMM40, ARL17A, ATP6V1G2, CCNJ, CNOT12, CD46, SLC45A3, TM9SF4, ZNF33A, PHETA1, TPMT, SKIC8, APOE, CYP2J2, TMEM121B, CLNS1A, PURB, MED24, NPAT, CDKN2B, CASP8, RPN1, ZNF37A, FGD6, SESN1, TMX2, MORF4L1, NHLRC1

Column: 41467_2023_37729_MOESM4_ESM.xlsx-Supplementary_Data_7-Unnamed_2
Caption: We used FUSION20, cross-tissue expression quantitative trait locus (eQTL) weights2**1**  Supplementary Data 1-47
Genes (68): SKIC2, ANKRD11, TMEM263, H1-2, TMED4, ZNF285, ATM, ZNF248, PRMT6, GPANK1, ZNF33A, SLC22A1, H2AZ2, RPN1, DBNDD1, KDM1B, TNPO3, NHLRC1, AKIRIN1, CYRIA, CD46, ENO1, RTN4RL2, PSRC1, SPG7, FURIN, QTMAN, HLA-DQB1, SELL, CNOT12, TMX2, DCLRE1B, LARP7, TPMT, FBXL5, AKAP1, FLOT1, CKM, RAB29, PURB, ZNF37A, PTPN22, NDUFS5, TOMM40, PHETA1, TCF7L2, CYP2J2, FGD6, TRIM59, HYKK, CPAMD8, TYW5, TMEM121B, ATP8B4, DRC4, SESN1, SH2B3, TNFRSF19, CDKN2B, PSMA4, FES, SIX5, HLA-DRB1, KPNA4, SEC61A1, KLF3, VEGFA, APOC1

Column: 41467_2023_37729_MOESM4_ESM.xlsx-Supplementary_Data_8-Supplementary_Data_8_GO_Biological_Process_2021_Functional_Predictions; 41467_2023_37729_MOESM4_ESM.xlsx-Supplementary_Data_10-Supplementary_Data_10_GO_Molecular_Function_2021_Functional_Predictions
Caption: We used FUSION20, cross-tissue expression quantitative trait locus (eQTL) weights2**1**  Supplementary Data 1-47
Genes (19): KDM1B, AKIRIN1, PHETA1, PURB, FLOT1, DBNDD1, TMX2, CDKN2B, FGD6, RPN1, SESN1, FES, NHLRC1, CNOT12, TMEM121B, TOMM40, TPMT, CD46, KPNA4

Column: 41467_2023_37729_MOESM4_ESM.xlsx-Supplementary_Data_9-Supplementary_Data_9_GO_Cellular_Component_2021_Functional_Predictions
Caption: We used FUSION20, cross-tissue expression quantitative trait locus (eQTL) weights2**1**  Supplementary Data 1-47
Genes (18): PHETA1, DBNDD1, TOMM40, CD46, KDM1B, CDKN2B, TMX2, NHLRC1, PURB, FLOT1, TMEM121B, CNOT12, FES, AKIRIN1, SESN1, RPN1, KPNA4, FGD6

Column: 41467_2023_37729_MOESM4_ESM.xlsx-Supplementary_Data_17-Supplementary_Data_17_Multivariate_Longevity_Drug_Target_Mendelian_Randomization
Caption: We used FUSION20, cross-tissue expression quantitative trait locus (eQTL) weights2**1**  Supplementary Data 1-47
Genes (2484): MAP3K13, SCN9A, MAP4K3, C4BPB, GPC2, SLC29A3, SSR1, MMP28, F7, SLC13A3, PSMB3, GRK5, SPINK2, CPXM1, ANGPT2, NRXN2, AIMP1, SRD5A1, TESK1, HAGH, SLC12A3, P2RY14, VCP, KCND3, OLFM2, SFRP2, ACACB, PIK3CD, HSD17B3, HSD17B11, USP47, THNSL2, FGFBP3, GPR161, IL1B, SERPINB8, GSTM2, CD69, CCR2, PDE7B, PPIH, ROR2, ABHD12, PDIK1L, RXFP2, NEK2, CSF3R, SERPINF2, CGREF1, CCR1, MELK, SGSH, HSPA5, MAP3K2, GPR176, PDIA6, NRG1, CRISP2, PKD2L2, CALM1, STK38, IL18, CSNK1A1, CELSR3, SIRPA, GPR27, TAOK3, SRM, SCN1B, SLC22A13, TPT1, TAC3, P2RY2, PLBD2, HPSE, PTBP1, CHST8, FBN1, PLOD1, WNT11, PRADC1, CHL1, NOD2, TXNRD2, BCL2L2, ENTPD1, CELA1, UTP11, FKBP7, TSPEAR, CSNK1E, F10, EMID1, RAB35, MAPK8, NMUR1, GNRH1, BIRC5, EEF2, KSR1, NR4A1, DUSP3, ENPP2, TGFBR2, CDC42BPA, KLHL8, TRPV6, GPR15, TGFBR1, PHKG1, GSN, APOBEC3A, CTSL, ABCB4, VSIG2, S100B, CPT1A, SUMF1, TPCN1, MKNK2, GPBAR1, CA4, DDO, CR2, BRCA1, SLC22A16, NGFR, MAP3K7, SLC39A6, PVR, BMP2K, BST1, ICAM3, SCP2, TNFSF13, ENTPD6, DPP8, STX1A, IMPG2, COL9A3, CASP2, GSTK1, TNF, ALDH3A2, AGRN, MAST1, CCR6, IL4I1, COL5A1, TNFRSF9, SLAMF6, OLFML2A, VCL, WNT7A, LGR4, CACNA1E, CALCRL, PRKCE, PLAUR, PTGFR, ACP1, C4BPA, F2RL1, SRPK1, IL17RB, ITGB8, CALM2, FOS, PRSS3, CNP, RNASE1, MELTF, HNMT, CRISP3, LY86, NEK9, DHODH, QSOX2, RNASE2, PRNP, ICMT, FZD4, KCNK10, RNASET2, ABCG1, GPLD1, CRTAP, MAPK3, CD302, PTPN22, RECQL, MAP2K5, MMRN1, SLC2A4, TXNDC12, PARP2, PRCP, GRIN3A, LILRB1, BAMBI, TESK2, SFRP5, RGS12, RTN3, OSM, LY75, ADAMTS6, KLHL22, CD27, ADGRG3, LILRB2, SREBF2, MLX, ABHD16A, CTNNB1, STK39, PTPN1, CDCP1, MATK, LOXL2, FAS, ALB, PAK2, SMAD3, CD80, LGALS1, PINK1, CSNK1G2, PLAT, SLC12A1, PTPRN, SIGLEC10, SSTR3, PTGER4, ITGAX, MLYCD, GRN, GPNMB, TXK, CLK3, KBTBD8, H1-4, FAM3B, PPME1, PPBP, ALCAM, GPR20, MANBA, MMP15, PSMB1, ABCC6, F13A1, COL10A1, SLAMF7, HABP4, FARS2, CDH2, CYTL1, AKR1C2, PTGDR, FURIN, BTN3A2, ITGB1, MAPK9, GP1BA, MAPK11, ITGA1, SIGLEC12, CA3, ENGASE, IL17RC, S1PR3, CYP4F2, CRB2, SERPINF1, IGSF8, VPREB1, NOS3, CACNG6, RPS6KB2, CXCL1, COL17A1, FGF9, GRK6, GPR19, DAPK2, PPARD, IL12RB1, APOM, ITGA6, VIM, TRPM4, ABCC4, WFIKKN1, NBL1, LY9, PDE5A, BTLA, MAP4K4, CYP2J2, NR2C1, GANC, JAG1, CNR1, FBLN5, IFNAR1, H3C10, PPIL1, P2RY13, TSHR, CA6, VRK1, MSLN, ITLN1, H3C6, ORM2, LOXL1, PTGFRN, HCK, FUCA2, GFOD2, IFITM1, APEX1, IL23A, PSMB7, GPI, CD300A, WNT6, FAT4, DPEP3, RRM1, APP, ABCG2, GRK7, ALDH8A1, HCN2, TGM1, MYDGF, COL6A1, DAG1, S100A13, PLEK, MCL1, APAF1, TOP2B, CD1B, LSS, GALK1, PDE3B, TRPC6, KDM2A, PHOSPHO1, AKR1C3, LRRC4, PTPN2, FCGR3B, DNASE1, SIGLEC7, LIPN, ESAM, CCL2, HIPK1, FCRL3, FPR3, LMNA, CPA3, ABCC1, KCNK7, TPP1, LAMP1, ST3GAL1, CD58, CBLN3, SLK, TNFSF12, MAN2B1, DLD, LAIR2, ABCA3, BRD3, CILK1, CDC42BPG, GFM2, ZP3, PDZD2, PCOLCE, ACLY, TRAP1, CD1A, CELSR2, RPS6KA4, LIMK1, CACNG8, H4C8, HPX, PIK3IP1, KLHL9, PCSK6, BMPR2, IL11RA, IGFALS, CACNA2D4, SMPD1, SIGLEC8, CARM1, NEK7, NQO2, ABCC3, HSPG2, KIF11, GALC, TPCN2, NIM1K, GAN, ST3GAL2, PIP5K1A, NOG, EPHB6, IARS1, TNFSF10, IDE, KCNJ11, TRPV1, HLA-C, MFGE8, GPR150, RARB, ATP2A2, EPHX1, PGD, KEAP1, LPAR3, CPT1B, CSNK1G1, PROCR, ME1, MUC5B, CYP24A1, PLK3, TLR6, CDC7, CDNF, YWHAG, CD55, CA13, SGK2, LPAR5, TGFB1, LRPAP1, TNFRSF12A, CCR4, FLT4, TG, NCEH1, FBLN2, CD36, SCN2B, ELAVL1, TLR5, DEFA4, FASLG, LPAR6, NRG4, SEMA6B, PSMB5, PDE6B, SDR42E1, MR1, CLK4, FAM20A, LRRC17, ICAM2, ITGAV, CISD1, KDM4C, CYB5R3, LGALS3BP, BPI, SMOC1, SRPK2, FKBP2, NETO2, PRKAA1, LAD1, NUAK1, LTB4R, SLPI, SENP8, ADAMTSL4, F12, ATIC, DHFR, ABCC10, CYP1B1, PEPD, SLC2A5, PRKCI, PSMA1, FST, PSMA6, CHRNB2, RELT, TYK2, COL9A2, CCNE1, ECRG4, HDC, LRRN3, MAPKAPK2, CD200, PDE4B, ACVR2B, PKD2L1, MMP24, BCAT1, IL18R1, NR4A3, NR3C2, PRKCB, DPP9, EPHB1, STK32C, DCT, KCNQ1, LTBP3, PPIE, RIPK1, FDFT1, DHRS12, ITGAE, CACNA2D3, ALDH16A1, KCNQ4, XCL2, NPTX2, EGFL8, COMT, GPD2, MBTPS1, TBXAS1, TFF3, MUC1, MTOR, ULK4, GDF11, UGT2B11, KLRD1, KLHL5, DAPK1, IKBKE, ADAMTS13, SRD5A3, PI3, TRIB3, VCAN, IL2RA, NMT1, NID2, KAT2B, NOTCH1, DLK1, FCRL6, STAT5B, ATRN, CSF1R, TPSD1, ABCB1, MAPK7, ERG, AEBP1, NR2F6, PRKAB1, DKK3, GP5, IL7, AMY2B, UPP1, CCR5, CD244, IL10, TRPC3, PSAP, CD93, IKBKB, KL, OXTR, RASGRP3, PIGR, CALM3, KLHL27, CCNH, CD52, CRHBP, TBXA2R, GALNS, FKBP15, CCL28, UGCG, SLC6A9, RPS6KA1, KISS1R, CHST10, SBK1, IGLL1, ERBIN, CLEC3B, AXL, IFNG, OXSR1, UCHL1, ITGA2, ADAM8, FCGR2B, PARM1, ROCK2, CALU, FGFR4, TNFRSF1A, EPAS1, GPR162, PLA2G6, KCNE1, EPDR1, FXYD2, HGF, PRP4K, CACNA2D2, LILRA1, KBTBD11, CCNE2, PARP1, GRK4, NCOR2, MAK, CHEK2, FCER1A, HMMR, DBH, XYLT1, RPS6KA5, SIRT1, NAXE, PKN2, PI4KB, C4B, ATP2A3, PDCD1, ORM1, CD9, ATG4C, TNFRSF14, CP, PARP4, PLA2G7, DHFR2, SERPINE1, FSTL3, CTSD, EFEMP2, CHSY1, CAMKK2, BIRC2, OCLN, ADH5, JAM2, BIRC3, MGST3, LEAP2, ITGB4, SIDT2, HAS3, CD38, MAPKAPK5, SLC4A1, KCNA5, HSD3B7, TIE1, NUAK2, MAPK12, IGF2R, IL10RB, TF, CYP27B1, KIR3DL1, MAP3K5, TYMP, IGFBP2, NOS2, CYP21A2, PPIG, SEMA3C, ADAM9, TECTA, NMB, SPP1, SQLE, SLAMF8, PRPF4, PDE6G, LYZ, GSTO1, ABCC5, C1QA, RIOK1, GRIN2C, CTSV, CD72, CCR3, CDC25C, LAMA5, CXCL6, KCNC3, EHMT1, ADGRE2, MINK1, PIK3R4, IL40, EPHX2, SFTPD, GRIN3B, IL27, NPC1, SLC7A7, VWF, VEGFA, CAPN1, PLSCR1, CACNA1I, CD70, COL5A2, GPR160, SCN8A, BMP1, ENG, HCAR3, CD248, CELSR1, NCSTN, PCSK7, AKR1B1, DAGLA, PSMB6, CAPZA2, CYP2E1, SLC12A7, SGK3, PTGDR2, F2R, PRKDC, GNAS, PRSS53, STK24, CAMK4, PI16, KCNK13, COL15A1, SAE1, MADCAM1, HLA-DQA2, FCRL5, TMED10, TDP1, LPAR2, HEXA, PPP1CA, KCNT1, BMP8B, PNMT, SLC18A2, BTNL8, IL4R, ESM1, GZMK, PF4, HTR3B, GLO1, IL1RN, SCD, MAST4, TNFRSF10B, KCNA3, NELL2, IFNGR1, THBD, FGFR2, FOLR2, PLIN2, GPC1, NEK8, C6orf120, GIPR, SLC24A1, SCN3A, EIF4A1, TLN1, DERL1, CASP8, CLEC11A, ERBB3, SCGB1C1, KCNH8, SCUBE1, CTSB, BMP8A, STK33, OLFM4, PDE6C, CD247, ITPR1, AMH, POLD1, MDM2, SEMA3A, GRIK1, GAK, KLHL3, GBA2, LOX, GLP1R, EPHB2, RAMP3, CDH13, C1QTNF6, FCER2, CD3E, IL32, GPR183, ICOS, SLC40A1, SOAT2, CASP7, GSTA4, MTCL2, FZD3, GPX2, HKDC1, IL6ST, NCOA3, MPO, PSMA8, VRK2, SELENOS, FOLR3, C3, PGLYRP2, HS3ST1, CHI3L2, GABRR2, CDK18, TEX101, PCOLCE2, ENDOU, ADAMTS4, GSTM5, EPHA10, HSD11B1, GRM2, IL6, MMP9, AREG, IGLL5, BCL2, DST, EGLN3, CRHR2, KCNG1, PIP4K2B, HIF1A, CCR8, PTP4A1, COL23A1, APOBEC3G, PRKACA, AKT2, PIK3C2B, SLC22A14, PIM1, PTGER2, MATN2, TSPO, TUBA4A, PROM1, KDM4A, TXN, ACVR1C, LILRA2, CSF2RB, MARK2, LIPE, DCPS, UTS2, PLXNC1, TEC, PDGFD, BRSK2, COL26A1, COL6A3, ITGA10, GDF9, H6PD, ITGA3, PRKCA, CAD, HLA-DPA1, THBS3, FKBP4, ALOX12B, METRN, EDEM2, TMED1, IL17RA, FGFBP2, PIGK, CDKN1A, MPI, EDAR, IL12A, BCL2L1, TNFRSF21, CTSK, SNRK, SPACA3, PNOC, GREM2, MGMT, ADAM12, QPCT, SLC28A3, TUBB, GCLC, WFDC2, UGGT1, NT5E, DYRK1A, MAP3K11, PRG4, NEK4, OGA, CCNB1, CHRNA2, CACNA1D, INSL3, BRAF, SENP7, SCGB3A1, MYLK, P2RY6, RNASEH1, CCL25, SCGB3A2, IL15RA, SNAP29, PSEN2, KCNH2, FCGR2C, TFRC, KDM1B, ADGRG1, GNPTG, MAP3K8, TNC, EEF2K, IL1R2, PRF1, S100A12, ABCB6, GPR65, PLSCR2, FDPS, CACNA1C, HAPLN3, SEMA4D, RAF1, PF4V1, SLC5A11, NFKBIA, P2RY12, SLC6A13, ACP5, KRT8, PTGDS, AXIN2, LTK, PTH2R, SDC4, STK10, MARK4, RTN4R, OPN1SW, ARNT, ADAMTS8, CXCR1, CD4, TSG101, PIGT, TULP2, ABCB8, MASTL, COL1A1, SLC19A1, ADK, MBNL1, ATG4B, PTGS1, GFPT1, ATP2C2, C5AR1, DHRS7, TRPM6, CHRNA10, GALNT2, ITIH2, CYP26B1, ACKR1, MAPK13, SLC15A2, CLCN1, TUBB2B, SMC3, CTSC, KLHL24, IL16, NAAA, HYAL3, LTB4R2, SERPINB6, PDK1, CTDSP1, SNAP23, BOLA3, RNASE3, STK40, CYSLTR2, CDKL3, COL6A2, TLK1, KLHL18, VAMP1, CYP2U1, VDR, LRRN1, TNFRSF4, KIR3DL2, PIN1, CD8A, NRBP1, KLK1, ALDH9A1, HDGF, MGAM, AGER, PRR29, KCNG2, LINGO2, PDGFC, PASK, VKORC1L1, NTN4, MIF, FUCA1, MUC4, IL31RA, NEU1, TMIGD2, RAD51, CTSZ, KDM1A, SIRPG, STAT5A, ALPL, NAPSA, NEK3, AKT3, ITGA4, KCNJ14, GGT5, FCRL1, ATP1B2, CAPNS1, MGP, CR1L, RTN4, HLA-DRA, POLB, GSS, TAC4, ADRB2, MAP4K1, CATSPER1, KCNMA1, MARK3, MMP1, FCN1, CD46, APOD, TM4SF1, RRM2, CDC25B, CYP4F3, P4HA1, ITGB5, KCNB1, NPC1L1, CD101, SLC5A6, LEPR, GPX3, NQO1, LIPA, PSMA7, SERPINA1, GSTCD, ATP2B4, JAM3, RIPK2, CYP3A5, TMEM9B, CD2, FCAR, RYK, ASGR1, CD14, PDE8A, FCGBP, BRD2, GAPDH, POMC, MINPP1, ASIC3, CORIN, PRSS33, QSOX1, CYP4F12, C1QC, CDK15, CIT, CDK17, GPR171, AHR, LY96, PLA2G2D, DPP4, TBK1, CCN2, MGST1, PLGLB1, ITGB2, LRG1, PBK, KLHL12, KLHL26, RXRA, PDE2A, LAMA2, ALOX12, CXCL8, MCOLN2, PPIL4, INHBE, ULK2, ACVRL1, BMP3, PRR4, SMG1, GPA33, FKBP9, KRT18, FMO5, PDF, IL7R, VAMP2, MRGPRE, PTPRG, SLC27A1, CTSS, PSMD14, SRGN, PTK2, SMPD2, TGM2, LEP, COL19A1, CYP27A1, NR1D2, RORC, NUCB1, CHAD, CEL, EYS, JAK1, LAMB2, CSNK1D, HLA-A, BPNT1, PTGIR, RARG, ALDH1B1, CLCN2, CCL8, ADAMTS14, ADAMTS5, ITM2B, TTN, BMP4, COL24A1, KHK, CASP6, SLC6A16, DHRS1, RCE1, ROR1, ACP3, TNFSF4, NPPA, PPARA, DNAJB11, HP, RSPO4, GPM6A, SCN4A, APH1B, DNPEP, ECE1, NR1I3, EVI2B, OAS1, PSMB9, PKN1, NR1I2, HSP90B1, GRIN2D, PXDN, FKRP, MIA, MAP4K5, ITGA7, BAD, GYPE, S1PR1, HSD17B1, FER, HSP90AA1, FFAR2, TPO, FGF2, GSTM1, SLC2A1, TUBE1, KBTBD6, CDK6, CCR7, NR4A2, H3C4, IL5RA, MCOLN1, PIP4K2C, KARS1, CD68, CD6, FCGR3A, PSMA2, KCNJ15, MAPK14, CDK13, CDK4, GAS6, NECTIN2, PSENEN, CYP4V2, SCUBE3, PKM, PIK3C2A, YBX1, USP7, LMTK2, UBE2N, SLCO3A1, ERO1A, IK, CD1D, ENC1, EDN1, THBS4, UGT8, LILRB4, TNFRSF13B, COL11A2, RPS6KB1, TNNC1, ABCA13, AURKA, TTK, PDE7A, GGPS1, PSMG3, BST2, TUBA8, CD209, CCDC3, ILK, EIF2AK1, SELENOP, MST1R, IL24, SOD1, CHRNE, CXCR5, NPTN, MASP2, MAST2, CDH1, SCG5, GLB1, PDE4D, ULK3, PRKG2, MAP2K7, CTRC, SARAF, SORD, IDO1, LPO, MFAP1, ATP2B2, SLC10A1, ATP1B1, P2RX7, MYLK4, PPIF, SIK2, EXTL2, CD164, WDR1, GPR153, TUBG2, CHRNG, STIM2, ABL1, GSTZ1, HYOU1, FBN2, TM2D1, MPZL3, F11R, IL15, SCNN1D, ERN1, GLIPR1L1, HILPDA, NHLRC1, CLEC10A, NAT1, TGFBR3, TUBA1B, KCNH3, KLRK1, AGPAT2, DYRK4, CLCN3, GRIK4, MFNG, VSIR, HLCS, CD40, F2RL3, PNP, IL1R1, SLC22A17, EPOR, P2RX5, PDE6D, FAAH, CHIT1, KLKB1, GPR142, GPR141, PLK2, AKR1C1, GUSB, SIRT2, HLA-DRB1, HIPK3, IGFBP6, POLE, TIMP3, CX3CR1, GPR135, ITK, LRRK1, BLK, ARSA, PSMB10, CXCR6, PROS1, MAP2K3, MCAM, CFD, SIGLEC5, TXNRD3, MAP3K10, CA2, GZMB, SCPEP1, RORA, ELOVL6, KCNK17, RYR1, LCN8, CYP4B1, RPN2, CA8, APLP1, GDF15, TIMP2, CCNA1, SLC12A6, LIPH, DGCR6, MAP2K6, CAMKK1, GPR55, NOTCH2, SLCO4A1, IFNL1, CHUK, IL33R, PTPRF, PTGS2, CLSTN1, KLHL33, PGLYRP1, KLF5, PLA2G4A, PAK6, ACACA, AHCY, QDPR, ANGPTL6, CDKL1, PAK1, NECTIN1, KCNJ10, SGK1, CRISPLD2, SCUBE2, LYPD5, SLC22A3, ALDH3B1, FLT3, AKT1, ALOX5, VIT, MMP11, CDK14, H4C16, XCR1, SOD2, UGT2B28, ATP1A4, KLHL25, SEMG1, TLR4, ADM2, HPGD, GPR35, HSP90AB1, SLC6A6, MAP3K9, MMEL1, ALOX5AP, C5, SPINT1, CDK12, CAPN2, CD276, OPN3, MAPK1, TPH1, PAOX, SSR2, CDC25A, RIPK3, PCYOX1, SPX, FBLN7, LNPEP, DCK, TRIO, PTK6, DRD4, TUBB4A, FASN, MGAT4A, CDK5R1, ADAMTS17, POGLUT1, IL10RA, KLK14, FCGR1A, STK38L, NEK10, SLC18A1, ERP29, PGGT1B, CCR9, KLHL32, NRP1, RNASE6, OLFML2B, ERBB2, PXDNL, ALOX15, MGST2, PLD1, FBLN1, XCL1, PPARG, PIM3, PPIL2, CD109, CD47, OBSCN, HEBP1, TK2, KLHL7, ANG, TNFRSF19, METAP2, PLK1, HDAC3, SELP, F5, PKN3, COQ8A, SERPINI1, PRKCQ, EBI3, CACNB1, CXCR2, CD34, NDFIP1, FAM20C, TRPV5, LILRA4, LYG1, HDAC7, RPN1, SLC9A3, PTK7, FSTL1, PTPN12, DAPK3, FCGR2A, CD200R1, PRKCH, DYRK2, COL27A1, CD8B, GPR83, COL4A2, SLC27A4, H3-3A, FN1, GRK3, RRM2B, LAG3, PLA2G4B, SEMA3G, TACR2, CA14, CD81, TGFA, GPER1, TUB, CXCL10, ITGAL, PDCD4, THBS2, HLA-B, LTF, PDE4A, ALDH2, TNIK, FYN, TNFRSF8, SIK1, CD1C, ADRB1, PIK3CA, CDA, MAG, H4C12, IL18RAP, IFNGR2, SERPIND1, JAML, SPOCK1, CD5, JAK3, NLRP3, PHKG2, WDR5, RYR2, SLC5A9, DMPK, NFKB1, KCNC4, LEFTY1, REG4, PRB3, BRSK1, CES4A, PPT1, ACVR1B, IL1RAP, NEK1, FPGS, CTSA, GPR84, SCARB1, CCND2, SIGLEC9, CD82, EBPL, AOAH, CYP4F22, FGF17, GALNT1, DHRS4, STK25, UTS2B, DAGLB, ENPP3, PTPN7, NUP62, EGF, CA1, HIPK2, XBP1, BCAM, COXFA4, LIG1, ALDH1A2, SELL, WNT3, RPS6KA2, NUP210, WNK2, NUCB2, MVD, COLQ, CACNA1H, NTSR1, IMPDH1, KLHL2, IGFBP3, ENPEP, CSNK1A1L, GGCX, BICD1, SLC29A1, S100A8, STAT6, PSMB11, LDLR, HPGDS, SIRT3, SRC, IGSF11, NENF, MAP2K1, GUCY2C, RHCE, FLT1, PPM1B, LAMC3, AZIN1, COL7A1, B4GALT1, MME, SYK, VN1R1, ANTXR2, GGT1, SLC41A2, IGF2, HMOX1, TREM1, CDK19, KCNN4, TNFAIP2, PTPRC, PRKCD, COL13A1, LPL, CSNK1G3, GABBR1, MAPK6, CDK9, DOT1L, HPD, IL4, MAP3K3, PROK2, NAGLU, HDAC2, TLR3, L3MBTL1, TFPI, GPX7, TRPM2, SULT1B1, ATM, ANXA1, KIR2DL1, TLR10, DSTYK, TYRO3, VCAM1, ECM1, TNFSF13B, SLC7A5, FCGRT, UPK3A, ITPR2, STAT3, KLRC1, TOP1MT, TEX14, PON2, IL2RB, SDC2, ABCA1, RIOK3, NPFF, ADAM23, TUBA1A, PDE1B, MCOLN3, CSK, THSD1, COL18A1, FPR2, ACKR3, P2RY1, COPA, PRLR, ITGB7, CBR1, IL21R, FKTN, KLHL30, CD300LB, ASIC1, VASH1, CD44, NCAM1, GPR42, PPP3CA, ADORA2B, PSKH1, CA12, HSD17B14, PLTP, KCNK6, EPHB4, CAPZA1, CTSH, MKNK1, IL12RB2, ANGPT4, EP300, PDIA3, LAMB3, DUT, PPIL6, EGLN2, P4HTM, DHRS9, PPIA, CPA5, CNGA1, SIGLEC1, PDPK1, CD22, CASP9, CRIM1, CSNK2A2, MAP3K1, ANXA2, KCNK5, PDE9A, LOXL3, CD300LF, ALDH5A1, DHRS7B, ADORA2A, CEACAM1, TNFRSF10A, TNKS, LRRC4B, ANPEP, NISCH, CD320, FFAR4, PRKCSH, PLBD1, CASP3, CDK8, TARS1, SPINT2, KLHL6, FES, PLAU, RAMP1, ATP2C1, FGFR1, ACTN1, CREBBP, CD7, UBA6, HLA-G, LILRA6, ACTN4, DKK2, CKLF, SENP6, EDN3, CCND3, CASP1, ST3GAL4, ITIH3, PIK3CG, CD83, THRB, CCL23, CNTF, TGFB2, NOTCH4, ACE, NCR3, GPR17, MLKL, CAMK2D, LIMK2, SHISA2, CXCL5, PARP3, HRAS, CD226, CST3, NLGN2, ESR2, BTD, ATP1A1, PAK4, PLAA, PIK3CB, RIOK2, CDK20, SLC6A19, AGGF1, SLC6A20, OPRL1, CAT, FNTB, ADAMDEC1, ACRBP, ALDH1L2, TPMT, PRKCZ, ADAM10, KLHL21, CHID1, SEMA4B, DDOST, WNT10B, VSTM1, ZAP70, IL17RE, DPP7, ADORA3, DYRK1B, CETP, FKBP1B, EGLN1, PYGL, LRP8, ST14, CHRNB1, ADGRE3, GYPC, LYN, DDR1, GH1, LIPC, NR2C2, RNPEP, PRKD2, BOLA1, ESR1, STYK1, SFRP1, RXRB, ALDH7A1, MSR1, ABCA2, PROC, SPON2, LILRA5, IRAK2, SLC7A8, ADGRL1, NR1D1, MPIG6B, COL4A1, MPZ, PPOX, PTX3, TGFBI, FMO4, PRSS36, NOD1, CD84, PRRT3, STK3, CD1E, CD63, TNFRSF17, CTSG, THRA, NEK11, CBR3, H3C2, HRH4, SERPINE2, CRELD2, EPHB3, CATSPER2, TAS1R3, KCNQ5, CD160, DNAJA1, AURKC, CREG1, PDGFRB, ANGPTL4, SERPINB10, EMC10, HSPH1, KIR2DL3, MAP3K12, KLHL20, TAF1A, RIPK4, DMKN, AGA, TP53, CYP2S1, RNLS, TCN1, VAMP8, LGMN, AQP1, ITIH4, ADORA1, UMPS, KIR2DS4, DPEP2, IVNS1ABP, VMO1, TRPM7, KLHL36, DPYD, WEE1, ANKK1, SLC16A1, PTPRA, LGALS8, LIF, POR, STK32B, SLC22A31, PRSS27, P2RX4, TNK1, CNDP1, TTL, FLRT1, ATP2A1, CD74, PAM, TUBA1C, CHRM5, SCD5, RELA, CTBS, CTSW, LTBP4, PCSK5, LILRA3, IL18BP, TRPV3, LAMC1, PTPRB, NEK6, PODN, GHRL, PRMT3, SV2B, CYP2C8, ARSG, PGF, LDHA, DEFA3, KMO, BCR, EPHA4, DNMT1, SLC12A9, UCN, LPAR1, LMTK3, SULT1A2, GAA, PDE6H, BRPF3, GUCY1B1, TCN2, MAN1B1, TNFRSF13C, PPAT, VIPR1, HLA-DRB5, SERPINB2, GALE, APOL1, AZU1, ATRAID, TUBB6, LATS2, SLAMF1, CST7, MAST3, GPR68, SLC12A2, HTRA3, MMP25, GZMA, NKTR, TNK2, THBS1, AOC1, GSR, TOP2A, EIF4H, CR1, PKD2, GZMH, IL20RB, CRTAM, DGAT1, NRXN1, CTLA4, EFTUD2, FKBP11, TAFA1, LIPM, ABL2, FGL2, METAP1, GNLY, CD96, PLA2G12A, SULT1A1, HSPD1, JAK2, PLA2G2C, MRC2, TNFRSF10D, IMPDH2, CPM, HLA-DPB1, UHMK1, KLHL29, H3-3B, GPR75, TPSAB1, TLR9, SIGLEC11, PIP5K1C, KBTBD7, UCHL3, CLCF1, COL5A3, FSTL4, LMTK1, LMCD1, SCYL2, GCK, SLC6A12, DCLK2, SLC22A5, GRK2, CD79B, TUBB1, FNTA, TNFSF14, NTNG1, RYR3, SLC22A15, BSG, VASN, MAPKAPK3, ITGB3, RPS6KL1, ITGA9, ABCC2, HMGB1, CD59, MAP3K4, INSR, ICAM1, GPR85, ATP1B3, STK35, ADAM28, CACNB2, EFNA5, UBA2, GSTM3, SAMD1, ITGAD, GUCY2D, BPHL, PRSS22, HCN3, TEK, FPR1, PLD2, RHAG, IMPA2, GABRD, SIGMAR1, ALOXE3, CD53, IFIT1, CACNA1A, LGALS9, CAMK1, LILRB5, SDC1, HRH1, EFNA4, KIR2DL4, CPT2, SLCO4C1, SIAE, BLM, SECTM1, CYB5D2, SLC47A1, ABAT, PDGFB, TPBG, GSK3B, SLC5A3, JMJD7-PLA2G4B, LTB, KCNJ2, CDK10, SCNN1A, HDAC4, CLK2, CYP11A1, ROCK1, TAOK1, KCNN3, CPQ, AKR1A1, NID1, H1-0, CNGA4, IGF1R, NECTIN3, ADA2, SLC29A2, ULBP2, MTAP, INHBB, GPX4, CCRL2, LTA, HMGCR, CDC42BPB, TUFT1, TERT, TAB1, SPEG, STK36, ITGA5, SLC1A3, H4C4, CAMK1D, PPP5C, PRKD3, TUBB2A, MAP2K4, IRAK3, LTBP1, ACVR1, AGRP, ANGPT1, CSNK2A1, SLC3A2, APOA2, GLUL, HSPA1B, IGFBP7, MERTK, RBBP9, CD151, PLCG2, GSTM4, FCRLA, CYP20A1, TTBK2, CACNB3, ICOSLG, FKBP1A, PEAK1, SERPINB1, GMNN, PTPRS, DNASE1L3, LTBP2, MC1R, BCL2A1, SMPDL3A, TNFRSF10C, RARA, CDC42, LACTB, CCL5, CXCR4, KLRC2, PIK3R1, CD300E, KALRN, TGFB3, P2RX6, SOAT1, ADM, LGR6, SIK3, MUC16, ADAMTS10, HSD17B7, LDHB, A1BG, SERPINB9, CDK2, KLHL23, LTBR, SPOCK2, ITIH1, ENHO, HTR3A, PSPN, STK11, PDE3A, SFTPB, ACVR2A, NLK, MUC6, CD207, PDE8B, PCYOX1L, OVGP1, GPX1, PIK3C3, SPHK1, NAGA, AMPD3, TNXB, CHI3L1, STK16, HLA-DOB, ST6GAL1, CHST13, CD300LD, OVCH1, GSTT1, TMED9, PSMA4, S1PR5, HTR6, TGM3, GRIK3, MST1, SELPLG, RB1, ERCC5, MCHR1, ITPR3, ALOX15B, LRP1, ODC1, SERPINC1, CES1, CHGB, NEGR1, MYO3B, S1PR4, SLC22A4, TSSK6, EIF2AK2, MMP17, CD177, ACP6, C1QB, EPX, TMEM123, DEAF1, CD300C, CMKLR1, TNFAIP6, ENPP1, PDCD1LG2, DHRS13, MAP4K2, IMPA1, CA11, SDF2, TNFSF8, CTSF, ELANE, PPWD1, TRPV2, PTK2B, ATP7B, PSMB4, SLC1A7, ADAMTS2, COL8A2, SF3B3, CXCL16, ADHFE1, WNT5B, OXER1, CHST2, NCR1, NR6A1, LAMP3, HBEGF, BTN3A3, DRAXIN, MOK, COCH, PSMB8, LTA4H, CDK3, DYRK3, HTRA1, CPAMD8, KLHL35, GPR25, DBF4, MAP3K14, KCNA2, MGLL, UQCC3, PPIL3, KYNU, VIPR2, AMD1, SLC6A4, EFNA1, TAPBPL, WNK1, GNS, HCAR2, CD48, ABCA7, COQ8B, GDF7, GANAB, ADA, SMO, DHRS3, GGH, P3H1, CYP2R1, NPBWR1, H4C5, MITF, GRIK5, HDAC10, KMT2A, SLC5A10, CD86, DHRS4L2, GPR146, TNFRSF25, LAIR1, CHST11, APH1A, MMRN2, GUCY1A1, PSEN1, PRKD1, IL17B, SIGLEC6, BACE2, PYGM, TRPV4, TOR2A, ATF1, BACE1, IFI30, SLCO5A1, SCN5A, AURKB, TKT, PTGES, STK17B, MMP19, RHD, MANF, FGFRL1, CDK7, WNT10A, TNFRSF18, IL17C, CCND1, EPHA1, FBP1, SULT2B1, CCR10, CPS1, BMP2, GDF10, ALDH4A1, MS4A1, STK4, P2RX1, CD274, EIF2AK4, PMEL, C2, HFE, TLR2, DNMT3B, PRKG1, SLC12A4, CD37, CAMK2G, IFNAR2, SLC67A1, SIRPB1, TSSK4, YES1, TNFRSF1B, NR3C1, REV3L, C4A, PREP, SPARC, GSTO2, MAP2K2, SNCA, CACNB4, ADCY5, KDSR, BMP6, ADAMTS1, ALDH1A1, STAT1, MMP14, S100A9, PTPN13, RETN, PMP22, KBTBD2

Column: 41467_2023_37729_MOESM4_ESM.xlsx-Supplementary_Data_19-Supplementary_Data_19_HannumAge_Phenome-Wide_Association_Studies_of_Top_Drug-Target_MR_Genes_FinnGen_Release_5
Caption: We used FUSION20, cross-tissue expression quantitative trait locus (eQTL) weights2**1**  Supplementary Data 1-47
Genes (6): MANBA, C4B, NFKB1, SLC29A2, CD248, HDGF

Column: 41467_2023_37729_MOESM4_ESM.xlsx-Supplementary_Data_22-Supplementary_Data_22_Multivariate_Longevity_Phenome-Wide_Association_Studies_of_Top_Drug-Target_MR_Genes_FinnGen_Release_5
Caption: We used FUSION20, cross-tissue expression quantitative trait locus (eQTL) weights2**1**  Supplementary Data 1-47
Genes (27): SSR2, PPIL3, KIF11, PSMA4, PNMT, ERBB2, H4C8, HSD17B1, ALDH2, MAPK3, TNF, CTSS, CDC25A, CTSK, GRK4, WNT3, GNRH1, C4B, BCAM, VDR, PTPN22, HCN3, LTA, AXIN2, IL27, CASP8, MLX
